Gene lists read by software from the paper's tables and supplementary files (Rummagene). Names were converted to human gene symbols, whatever the organism studied; row order is not kept.

Genes (27): LUM, SF3B3, LAMC2, STAT5A, VDAC1, MMP3, ENPP2, TGFBI, MMP8, EFEMP1, FGG, HP1BP3, CAV1, DEFA3, CAD, POSTN, CSPG4, IGF2R, PKM, TNC, MMP9, LTBP2, CALR, RBM39, ALDOA, FBLN2, FGA
Column: ijms-25-08929.nxml-Table_2-Protein_ID

Paper: PMC11354375
